Gene lists read by software from the paper's tables and supplementary files (Rummagene). Names were converted to human gene symbols, whatever the organism studied; row order is not kept.

Genes (7): ERBB2 ERCC2 TP53 TERT RHOB PIK3CA FGFR3
Column: BJU-124-532-s003.docx-5-Mutation
Caption: evaluable and to the outcomes suitable for modelling. More details are given in Appendix **S1**  Appendix S1. Supplementary data  Click here for additional data file

Genes (6): TERT TP53 PIK3CA RHOB ERCC2 FGFR3
Column: BJU-124-532-s003.docx-6-Mutation
Caption: evaluable and to the outcomes suitable for modelling. More details are given in Appendix **S1**  Appendix S1. Supplementary data  Click here for additional data file

Genes (9): PIK3CA RXRA ERCC2 TERT FGFR3 HRAS RHOB ERBB2 TP53
Column: BJU-124-532-s003.docx-7-Mutation
Caption: evaluable and to the outcomes suitable for modelling. More details are given in Appendix **S1**  Appendix S1. Supplementary data  Click here for additional data file

Genes (10): TERT FGFR3 ELF3 CDKN2A ERBB2 ERCC2 RHOB PIK3CA RXRA TP53
Column: BJU-124-532-s003.docx-9-Mutation
Caption: evaluable and to the outcomes suitable for modelling. More details are given in Appendix **S1**  Appendix S1. Supplementary data  Click here for additional data file

Genes (22): KRAS PIK3CA ERCC2 TP53 CREBBP CTNNB1 NRAS BRAF CDKN1A TERT ERBB2 FBXW7 RXRA ELF3 RHOB AKT1 ERBB3 FGFR3 SF3B1 KDM6A C3orf70 HRAS
Column: BJU-124-532-s002.docx-0-Gene
Caption: in loss of functional protein, and five ‘modifier’ variants in the TERT promotor (Table **S2**)  Table S2. Mutation types and sites in bladder cancer‐associated genes. The table shows the number of moderate impact (missense mutations) and high impact mutations (start/stop gain/loss and splice site mutations) and the amino acid positions of hotspots  Click here for additional data file

Genes (20): ERBB3 NRAS SF3B1 HRAS PIK3CA RXRA ERCC2 TERT KDM6A CTNNB1 KRAS FBXW7 ERBB2 BRAF CDKN1A TP53 RHOB CREBBP AKT1 ELF3
Column: BJU-124-532-s001.docx-0-GENE
Caption: covering promoter or exonic regions in 23 genes with 61 amplicons was defined (Table **S1**)  Table S1. Final panel covering promoter or exonic regions in 23 genes with 61 amplicons  Click here for additional data file

Paper: PMC6772022
